Paper: PMC9788221
Gene lists read by software from the paper's tables and supplementary files (Rummagene). Names were converted to human gene symbols, whatever the organism studied; row order is not kept.

Column: life-12-02115.nxml--Gene_ID
Caption: for isoegomaketone that was less than −5.0 kcal/mol. All docking results are shown in **Table 4**  Compound–target molecular docking binding energyAKT1TP53JUNMAPK8CASP3IL6MTORMAPK14CASP8STAT1CATNFE2L2
Genes (47): GSTA1, AIFM1, PIK3CG, AKT2, ATF2, PARP1, IL6, NFE2L2, CDKN2C, DDIT3, GSTK1, JUN, BAX, PIK3CA, TP53, MAPK13, NFKB2, NQO1, MTOR, JUND, MAPK11, MAPK8, NFKB1, IFNG, CASP3, GSTM2, MAPK14, CASP8, BID, RELA, RELB, TICAM1, STAT1, PIK3CB, BCL2, AKT1, FOSB, CDKN1A, CASP9, REL, TNFRSF10B, NOS2, CYCS, MAPK12, PIK3CD, CAT, CCL2

Column: life-12-02115.nxml--Gene_Name
Genes (48): PARP1, ATF2, TNFRSF10B, TP53, RELB, GSTK1, CDKN1A, TICAM1, JUN, NFKB1, PIK3CB, MAPK8, JUND, PIK3CD, CASP9, AKT1, GSTM2, IL6, AKT2, CASP8, NFKB2, PIK3CA, NQO1, RELA, IFNG, MAPK13, CCL2, DDIT3, NFE2L2, NOS2, BCL2, BAX, FOSB, CYCS, MAPK12, MAPK11, MTOR, AIFM1, CDKN2C, STAT1, PIK3CG, BID, CASP3, AKT3, CAT, MAPK14, REL, GSTA1

Column: life-12-02115.nxml--Target
Genes (12): MAPK8, JUN, IL6, MTOR, CASP8, NFE2L2, AKT1, STAT1, TP53, CAT, MAPK14, CASP3
